Gene lists read by software from the paper's tables and supplementary files (Rummagene). Names were converted to human gene symbols, whatever the organism studied; row order is not kept.

Genes (88): ABAT, AFAP1L1, ARAP1, ARHGDIB, ATG14, ATP5F1B, ATP6V0D1, BTF3, C19orf33, C21orf140, CASP14, CCDC78, CCDC89, CFAP221, CFAP44, COL1A1, COX5A, CPE, CSTA, DCD, DSG1, EIF3J, ELAVL1, FKBP15, FMNL3, FOLR3, GTPBP8, H2BW1, H4C1, HCFC1R1, HNRNPA2B1, HNRNPAB, HNRNPC, HNRNPD, HNRNPF, HNRNPH1, HNRNPH3, HNRNPK, HNRNPM, HSPD1, JUP, KCNJ11, KMT2A, KTN1, LIMCH1, LRPPRC, MAGED4, MCOLN2, MKI67, NAA38, NCOR2, NONO, NUCLEOLIN, OLAH, P2RY10, PA2G4, PLIN4, PRSS3, RESP18, RPL22, RPL24, RPL29, RPL31, RPL4, RPL5, RPL7, RPL8, RPS15, RPS2, RPS24, RPSA, SERBP1, SPTA1, SRRM2, SRSF2, SSBP1, TAF1B, TGM2, TMEM87B, TNPO1, TRAPPC10, TUBB6, UBTF, XRN2, YBX1, YBX3, ZFYVE26, ZSCAN5A
Column: supp_060798.117_Supplemental_Table_S3.xlsx-Intensities_18S_rRNA_interactom-Gene_names; supp_060798.117_Supplemental_Table_S3.xlsx-Intensities_28S_rRNA_interactom-Gene_names
Caption: Supplemental Material

Paper: PMC5513073
